Paper: PMC10685034
Gene lists read by software from the paper's tables and supplementary files (Rummagene). Names were converted to human gene symbols, whatever the organism studied; row order is not kept.

Column: main.nxml--Gene_name
Caption: The top 10 up-regulated and top 10 down-regulated known DEGs were selected as candidates (**Table 1**)  Top 10 up-regulated and top 10 down-regulated known DEGslincRNASLC5A5OPRM1CYP2AB1STRA6KIAA1324LFMODCLEC2D2LIFIT5MCOLN3ACP5ATP6V0D2CSTALY6CLELGPNMBCD72AG
Genes (11): IFIT5 ACP5 ELAPOR2 CSTA ATP6V0D2 SLC5A5 MCOLN3 STRA6 GPNMB OPRM1 FMOD

Column: mmc2.xlsx-Table_S2-Table_S2_qRT-PCR_primers_used_in_this_study
Genes (12): CCND1 CYP11A1 CASP9 BCL2 PCNA CCND2 CDK2 CASP3 CASP8 CYP19A1 STAR SLC5A5

Column: mmc2.xlsx-Table_S7-Unnamed_12
Genes (144): EFHD1 FKBP10 BTK TSPAN10 VAV3 SLC39A8 SREBF2 ASPH ANKDD1A CARMIL1 LFNG TRIM66 HBEGF IRAG2 PLEKHA2 FNIP2 TNFSF11 GPNMB PMEL NLRC3 DAPP1 KLHDC8B TEC FMOD LITAF DNAH3 TPM2 CD80 AKAP6 APELA OPTC IFIT5 GNAZ F13A1 SLC45A4 CD6 LRFN5 GUCY1A2 KCNG4 ADORA1 LRRC8A NID1 MCF2L2 TRPM1 CYTL1 SH3BP2 OSBPL11 APLP2 ARHGEF26 PRELP MAP3K8 SGCD SQSTM1 SUSD3 DISC1 TAGAP WDFY4 DCLK3 NOS1 KRT19 PI15 SNAI1 BARX2 NPTXR RC3H2 PTGS1 AGTPBP1 ABCG1 PTPRE LHFPL5 OPRM1 ATP6V0D2 ACSBG2 MATN3 STRA6 SCN9A OASL LSAMP HAND2 MCOLN3 PAMR1 CYP3A4 CD5 UBASH3A OLFML1 ETNPPL KRT14 GASK1A DCBLD1 SEMA3C TNIP2 SOX17 PDCL2 BANK1 BIRC2 CLCN5 MANBA PLA2G15 ABCG2 DOK1 FKBP9 DACT2 IFI6 ACP5 ACBD7 TBXAS1 STC2 CA2 IL10RA PRR5L CSTA CILP FN3K B3GNT4 FARP1 BMPR2 PEDS1 GALNT6 TXN EYA4 RAB44 PLEK OSBPL3 SLC1A6 SMAD5 QTGAL PCSK2 PTPN5 ATP6V1B2 PLCL2 CRTAM ZC3H12A CARD11 GSTO1 TMC3 MCOLN2 RNF213 CPM ELAPOR2 NTN1 SEC14L5 MGAT4A SLC5A5 PRDM2

Column: mmc2.xlsx-Table_S8-Unnamed_1
Genes (10): DIO1 IYD THRA DIO2 DIO3 TG THRB LRP2 TTR TPO
